Paper: PMC7998980
Gene lists read by software from the paper's tables and supplementary files (Rummagene). Names were converted to human gene symbols, whatever the organism studied; row order is not kept.

Column: viruses-13-00464.nxml--GENE
Caption: As shown in Figure 1 and **Table 1**  Baseline characteristics of 1043 patients with positive HCV AbIFNL3ARNTLABCB1HLA-IINOTCH4SERPINE1PPARGNAMPTRETN
Genes (8): NOTCH4, ABCB1, NAMPT, IFNL3, PPARG, RETN, BMAL1, SERPINE1
